Paper: PMC7894020 (part 2 of 2)
Gene lists read by software from the paper's tables and supplementary files (Rummagene). Names were converted to human gene symbols, whatever the organism studied; row order is not kept.

Column: CAS-112-792-s002.xlsx-Pool_3-Gene_Symbol
Caption: we compared the amount of shRNA to whole human gene from each group (Table **S1**)  Table S1  Click here for additional data file
Genes (2303): A2M, AACS, ABCA2, ABCB1, ABCB10, ABCC3, ABCC8, ABCD2, ABHD17B, ABHD4, ABI3BP, ABLIM1, ABLIM3, ABTB3, ACAP2, ACD, ACER2, ACHE, ACO1, ACP6, ACSBG2, ACSF3, ACSM1, ACSM3, ACSS2, ACTA1, ACTL7B, ACTMAP, ACTN1, ACTR8, ACTRT1, ACVR1C, ACVRL1, ADAM10, ADAM19, ADAM23, ADAM32, ADAMTS10, ADAMTS19, ADAMTSL1, ADAT1, ADCK1, ADCK2, ADCYAP1, ADD3, ADGRA1, ADGRB3, ADGRE2, ADGRF5, ADGRG3, ADI1, ADORA2B, ADRA1B, ADRA2B, ADRA2C, ADRB2, AFG2B, AGA, AGAP1, AGAP2, AGO1, AGO3, AGRN, AGT, AHI1, AIFM1, AKT2, AKTIP, ALDH1A1, ALDH1A2, ALDH3B2, ALDH5A1, ALDH7A1, ALMS1, ALPK2, ALPL, ALPP, ALS2, AMBRA1, AMD1, AMH, AMOT, AMOTL1, ANAPC4, ANKFN1, ANKFY1, ANKIB1, ANKMY2, ANKRD13C, ANKRD17, ANKRD2, ANKRD35, ANKRD36B, ANKRD50, ANKRD53, ANKRD54, ANKS1B, ANP32D, ANTXR2, ANXA11, ANXA13, AOC3, AOX1, AP1G1, AP1M1, AP2A2, AP4S1, APAF1, APBA1, APCS, APH1B, APOBEC3H, APOLD1, APOO, APPL2, AQP1, AQP2, ARB2A, ARF1, ARHGAP12, ARHGAP31, ARHGAP4, ARHGEF12, ARHGEF25, ARHGEF26, ARID4B, ARIH1, ARK2C, ARL2, ARL6, ARL6IP1, ARNT2, ARSF, ART4, ASAH2, ASB15, ASB3, ASB4, ASB9, ASCC1, ASCL4, ASNS, ASPM, ASTN2, ATCAY, ATF5, ATF7, ATG10, ATG16L1, ATG9A, ATL3, ATOSA, ATP10D, ATP11A, ATP13A2, ATP2A3, ATP2C1, ATP6V1G1, ATP8A1, ATP9B, ATR, ATRIP, AXDND1, AZIN1, B3GAT1, B3GAT3, B3GNT4, B3GNT7, B3GNT8, B4GALNT2, B4GALT5, B9D1, BACH2, BAHD1, BAIAP2L1, BATF, BBS10, BBS5, BBS9, BCL11B, BCL2L1, BCL2L10, BCL2L15, BCL2L2, BCL6, BCOR, BEGAIN, BEST3, BET1, BEX3, BFAR, BHLHE40, BHMT2, BIRC6, BLOC1S4, BLOC1S6, BMP1, BMP7, BOLA1, BOLL, BORCS5, BPGM, BPHL, BRCA2, BRD3, BRD4, BRD7, BRI3, BRMS1, BSCL2, BSG, BST2, BTBD3, BTBD6, BTBD9, BTC, BTK, BTN3A3, C11orf58, C11orf71, C16orf90, C18orf32, C19orf53, C1QB, C1QTNF5, C1orf105, C1orf122, C1orf146, C1orf50, C1orf54, C2orf68, C2orf76, C3orf52, C5AR1, C6, C7, C8orf76, C9orf153, CA12, CA8, CAB39, CACNA2D2, CACNA2D3, CACNB4, CACNG2, CACNG5, CADM3, CAGE1, CALCB, CALHM5, CALR3, CAMK2A, CAMK2D, CAMK2N2, CAMK4, CAMSAP1, CAND1, CAP2, CAPN3, CAPNS1, CAPRIN1, CARTPT, CASP14, CASP4, CASQ1, CASQ2, CATIP, CATSPER2, CATSPER4, CATSPERB, CATSPERT, CBLB, CBLN1, CBLN2, CBR1, CBX3, CC2D1B, CCDC102B, CCDC141, CCDC146, CCDC24, CCDC32, CCDC73, CCDC8, CCDC85A, CCDC87, CCDC88C, CCDC89, CCDC93, CCER1, CCHCR1, CCL27, CCL7, CCN2, CCN6, CCNC, CCND1, CCNE1, CCNK, CCNO, CCNP, CCNY, CCR1, CCR6, CCR7, CCS, CCT8L2, CD160, CD19, CD1B, CD200, CD200R1L, CD226, CD247, CD248, CD320, CD34, CD44, CD55, CD58, CD82, CDAN1, CDC14B, CDC5L, CDC7, CDCP1, CDH23, CDHR5, CDK10, CDK2, CDKAL1, CDKL3, CDKL5, CDKN1A, CDKN2AIP, CDON, CDT1, CEACAM20, CEACAM7, CEBPG, CELF6, CELSR1, CENPF, CENPK, CEP128, CEPT1, CER1, CERKL, CERS2, CES1, CES5A, CFAP161, CFAP251, CFAP58, CFAP90, CFAP92, CFDP1, CFH, CGN, CGNL1, CGREF1, CHAC1, CHD1, CHEK2, CHI3L2, CHIC2, CHID1, CHPF, CHPT1, CHRAC1, CHRM2, CHRNA1, CHRNA3, CHRNA9, CHRNB3, CHST1, CHST3, CHUK, CIDEC, CILP, CIMAP1C, CIRBP, CKAP2L, CLASP1, CLASRP, CLCA2, CLCN2, CLCNKB, CLDN3, CLDN7, CLEC1A, CLIC6, CLIP1, CLK1, CLN8, CLNK, CLPSL1, CLTCL1, CLUL1, CMC2, CMIP, CMKLR1, CMPK1, CMTR1, CMTR2, CNGB1, CNNM1, CNOT7, CNOT9, CNPY1, CNPY4, CNTN1, CNTN5, CNTNAP2, CNTNAP4, COA1, COA5, COG3, COG8, COL11A1, COL15A1, COL17A1, COL19A1, COL24A1, COL26A1, COL28A1, COL2A1, COL4A4, COL8A1, COL9A1, COLEC11, COLEC12, COMMD3, COMP, COPB2, COQ3, CORO7, COTL1, COX14, COX16, CPB1, CPB2, CPLANE1, CPLX1, CPLX2, CPN2, CPNE7, CPSF6, CPT1C, CPXCR1, CPXM1, CR1, CRADD, CRB3, CRBN, CRCT1, CREB1, CREB3L4, CRHR2, CRIP1, CRISP3, CRTC1, CRTC3, CRY1, CRY2, CRYAB, CRYGB, CRYGN, CRYM, CSMD3, CSNK1G1, CST2, CST3, CST7, CTCF, CTDP1, CTRB1, CTSB, CTSO, CTSW, CTSZ, CTU2, CUEDC2, CUL1, CUL2, CUL4A, CUL5, CUX1, CX3CL1, CXCL16, CXCL2, CXCL3, CXCR3, CXCR5, CXCR6, CYB5D1, CYC1, CYGB, CYLC1, CYP11A1, CYP1A1, CYP2J2, CYP2R1, CYP4F3, CYP4V2, CYP7B1, DAAM1, DACT2, DBF4B, DCAF1, DCAF11, DCAF12L2, DCAF4L1, DCBLD1, DCLK3, DCN, DCPS, DCST1, DCSTAMP, DDB1, DDI1, DDI2, DDIT3, DDIT4, DDR2, DDX1, DDX17, DDX51, DDX52, DDX53, DDX59, DEDD, DEDD2, DEF8, DEFA4, DEFB1, DEFB127, DEGS2, DENND1C, DENND4B, DERL1, DERL3, DESI2, DET1, DEUP1, DEXI, DFFB, DGAT2L6, DGKE, DGKI, DGUOK, DHCR7, DHDDS, DHH, DHODH, DHRS3, DHX8, DIDO1, DIRAS1, DIRAS3, DIS3, DISC1, DLD, DLL3, DMKN, DNAAF5, DNAAF6, DNAAF8, DNAJB2, DNAJB5, DNAJB8, DNAJC21, DNAJC27, DNAJC4, DNAL1, DNASE1L1, DNMBP, DNMT3B, DNTT, DNTTIP2, DOC2B, DOCK1, DPYSL2, DRC10, DRC11, DRC5, DSG1, DSG2, DSG3, DTD1, DTNA, DTNB, DTNBP1, DUS2, DUS3L, DUSP1, DUSP10, DUSP14, DUSP19, DUSP28, DUSP3, DUSP5, DUSP8, DVL1, DYM, DYNC1LI2, DYNLRB1, DYRK1A, EARS2, EBF4, ECM1, EDARADD, EDC3, EFCC1, EFNA1, EGR1, EHHADH, EID1, EIF2B1, EIF3M, EIF4E, EIF4G1, EIF4G2, ELAVL1, ELF3, ELK4, ELL3, ELOVL2, ELP1, ELP4, EMC4, EME2, EMILIN3, EML2, ENAH, ENOPH1, ENPP1, ENPP2, ENPP6, ENTPD4, EOMES, EPCAM, EPGN, EPHA10, EPHA3, EPHB4, EPOR, EPS8, EPX, ERAP1, ERCC6, ERCC6L2, ESPL1, ESX1, ESYT2, EVI2B, EVI5, EXO5, EXOC3, EXOC3L1, EXOC3L2, EXOC6B, EXOSC10, EXOSC6, EYA1, EZH1, F2R, F2RL1, F7, FABP12, FADS2, FAM107B, FAM111A, FAM117A, FAM120C, FAM131A, FAM135A, FAM13C, FAM153A, FAM161A, FAM169A, FAM216A, FAM222B, FAM50B, FAM81A, FAM86B1, FANCC, FANCI, FANCL, FASTKD3, FBN2, FBXL2, FBXL20, FBXL5, FBXL6, FBXO21, FBXO3, FBXO32, FBXO34, FBXO46, FBXO7, FCGRT, FCHO2, FEZ1, FFAR2, FGF1, FGF18, FGF2, FGF22, FGG, FGGY, FGR, FHL3, FHOD3, FIBP, FIS1, FKBP14, FKBP8, FLVCR1, FMO3, FMOD, FNIP2, FOXC1, FOXD2, FOXD3, FOXL2NB, FOXM1, FPGT, FRAT2, FREM2, FRMD3, FSHR, FSTL3, FXR1, FXYD1, FXYD3, FYRD1, FZD8, GABPA, GABRB2, GABRR2, GABRR3, GADD45B, GAGE12J, GALNT12, GALNTL5, GAN, GAPT, GAPVD1, GAR1, GAREM1, GARIN4, GATA4, GC, GCC2, GCKR, GCNT4, GDAP1L1, GDI2, GDPD1, GEM, GET1, GET3, GFAP, GGT5, GHRHR, GKN1, GLB1L, GLDN, GLE1, GLMN, GLOD5, GLT1D1, GLT8D1, GLUD1, GMCL1, GMEB2, GMFG, GMPR2, GNA13, GNB3, GNL3, GNPDA1, GNS, GOLM1, GOLPH3, GORASP1, GORASP2, GOT2, GPA33, GPALPP1, GPATCH2, GPC1, GPM6A, GPR108, GPR132, GPR141, GPR146, GPR153, GPR174, GPR21, GPR32, GPR37, GPR45, GPR50, GPR62, GPR68, GPR84, GPRC5A, GPRC6A, GPSM3, GRAMD2A, GRAMD2B, GRAMD4, GRB2, GREB1, GRHPR, GRIA3, GRIA4, GRIK1, GRIN2A, GRK2, GRK7, GRM7, GRM8, GRPEL1, GRPR, GSC, GSDMA, GSDMD, GSK3B, GSTA2, GTF2IRD1, GTF2IRD2B, GTPBP10, GTPBP4, GTSF1, GUCY1A1, GUCY2D, GXYLT2, GYS2, H1-0, H1-10, H1-4, H1-7, H2AC25, H2BC17, H4C13, H4C2, HACE1, HAO1, HAP1, HARS2, HAUS8, HAVCR2, HBG2, HCFC2, HCRT, HDAC11, HEATR6, HECA, HEPACAM, HERC1, HERC3, HERC4, HERC6, HES2, HEXIM1, HFM1, HGSNAT, HHAT, HHIP, HIGD1A, HINT1, HJURP, HLF, HMBS, HMCN1, HMGCLL1, HMGN3, HNRNPC, HNRNPH3, HNRNPM, HNRNPR, HNRNPU, HOMER1, HOMER3, HOOK1, HOXA4, HOXA6, HOXB9, HOXC4, HP, HPS4, HPSE2, HRH2, HS1BP3, HSD17B12, HSD3B1, HSD3B7, HSF2, HSF2BP, HSF5, HSP90AA1, HSP90AB1, HSPA1A, HSPA4L, HSPB1, HTATSF1, HTR1D, HTR3A, HUS1B, HYAL4, ICOSLG, IFI44, IFI44L, IFIT2, IFNB1, IFT25, IFT27, IFT43, IFT56, IFT74, IFT81, IGFALS, IGFBP7, IGFL2, IGSF1, IK, IL11, IL17F, IL17RE, IL18BP, IL1A, IL1B, IL1RAP, IL20, IL23A, IL36B, IL4I1, IL6ST, ILKAP, IMMP2L, IMP3, IMPA1, IMPACT, IMPDH1, INHA, INPP5E, INPP5F, INTS1, INTS6L, INVS, IP6K2, IPO11, IPPK, IQCC, IQCF1, IRAG1, IRF1, IRF2, IRF2BP1, IRF3, IRX2, IRX6, ISG20L2, ISOC1, ISOC2, ITGA1, ITGB6, ITIH3, ITM2A, ITPA, ITPRIPL1, IVNS1ABP, IZUMO1, JAKMIP2, JAM2, JOSD2, JRKL, KANK3, KANSL3, KASH5, KATNAL2, KBTBD6, KCNA5, KCNA7, KCNAB2, KCNC4, KCNE3, KCNE5, KCNH5, KCNIP3, KCNIP4, KCNJ12, KCNJ4, KCNK12, KCNK18, KCNK7, KCNN2, KCNS1, KCNT2, KCNV1, KCTD14, KCTD19, KCTD4, KDM1B, KDM4D, KDM5B, KHDRBS1, KHDRBS3, KHNYN, KIAA1143, KIAA1549L, KIDINS220, KIF17, KIF19, KIN, KIR2DL1, KIR3DL3, KIZ, KLC2, KLC3, KLF17, KLF2, KLHDC7B, KLHL11, KLHL23, KLHL24, KLHL3, KLHL38, KLHL41, KLHL7, KLHL9, KLK12, KLRC2, KMT2C, KNDC1, KNOP1, KRIT1, KRT35, KRT38, KRT39, KRT7, KRT74, KRT77, KRTAP1-1, KRTAP10-12, KRTAP10-4, KRTAP12-3, KRTAP13-1, KRTAP13-2, KRTAP13-3, KRTAP13-4, KRTAP19-4, L2HGDH, L3MBTL1, LALBA, LAMB1, LAMB2, LAMP1, LAMP2, LBH, LCA5, LCE1C, LCE2B, LCE2D, LCE4A, LCK, LCMT2, LCN6, LDLR, LEF1, LEFTY1, LFNG, LGALS13, LGALS3BP, LGI3, LGR5, LGSN, LHX5, LHX8, LILRA2, LIMCH1, LIMK1, LIN37, LINGO1, LIPG, LIX1L, LLGL1, LMO4, LMO7, LMTK3, LNX1, LONRF2, LPAR4, LPCAT4, LPIN1, LPIN2, LPL, LRCH1, LRCH2, LRP12, LRR1, LRRC1, LRRC10, LRRC2, LRRN4, LSM2, LSM5, LST1, LTA, LTAP1, LTK, LUM, LY75, LYPD1, LYPD4, LYRM1, LYRM2, LYZL1, M1AP, MACROD2, MAEA, MAEL, MAGEA11, MAGEH1, MAK16, MALL, MAMDC2, MAML1, MAN1A1, MAP1LC3A, MAP2K5, MAP3K13, MAP3K15, MAP3K2, MAP4K1, MAP9, MAPK12, MAPK14, MAPK1IP1L, MAPK4, MAPK8IP2, MARF1, MARK3, MASP1, MATK, MATN1, MATN3, MAU2, MBD2, MBD4, MBIP, MBOAT2, MCCD1, MDK, MDP1, MED1, MED12, MED20, MEF2A, MEFV, MEMO1, MEP1B, MEX3C, MGA, MGAT1, MICAL2, MICAL3, MIER3, MIS12, MIXL1, MKRN2, MLKL, MLLT6, MLN, MMD, MMP11, MMP16, MMP25, MOB3B, MOB4, MOGS, MON2, MORC2, MORC3, MOS, MOSPD1, MPDZ, MPPED1, MPZL2, MR1, MREG, MRGPRX1, MRNIP, MRPL17, MRPL49, MRPL50, MRPS17, MRPS18A, MS4A1, MSANTD4, MSH2, MSH6, MSI2, MSMB, MSS51, MST1R, MTAP, MTCL1, MTFR1L, MTIF3, MTMR7, MTRF1L, MUC13, MUC20, MUL1, MUSK, MUTYH, MYEF2, MYH7B, MYL7, MYLK, MYO19, MYO5A, MYO7A, MYO9B, MYOC, MYOT, N4BP2L2, NAA16, NACC2, NAGK, NAGS, NAIF1, NAT16, NAT8, NAT9, NAV2, NBEAL2, NBPF1, NCAPD2, NCAPH, NCBP1, NDFIP2, NDRG3, NDST3, NDUFA12, NDUFA3, NDUFA5, NDUFA6, NDUFA7, NDUFAF6, NDUFAF7, NDUFS3, NECAB2, NEDD4, NEK1, NEK7, NELFCD, NELFE, NEMP1, NEXN, NFIB, NFKBIA, NFKBIE, NGDN, NGEF, NIN, NIPAL3, NKD1, NKIRAS2, NKX2-8, NKX3-2, NLRC5, NLRP10, NLRP2, NLRP3, NLRP5, NLRP6, NMD3, NMNAT2, NMUR1, NMUR2, NOAZFP, NOL12, NOL8, NOM1, NOP10, NOS1AP, NOXA1, NPAS4, NPBWR2, NPC1, NPFFR1, NPFFR2, NPR2, NPSR1, NR1I2, NR2C2, NR5A2, NRG3, NRIP3, NRROS, NRXN3, NSD1, NSUN6, NSUN7, NT5M, NTAQ1, NTRK3, NTS, NTSR2, NUDCD2, NUDT17, NUDT21, NUDT22, NUFIP2, NUP153, NUP62CL, NUP85, NUSAP1, NXF1, NXPE4, NYAP1, OAS3, OCA2, OCIAD1, ODAD3, ODAM, OGG1, OGN, OLFML2A, OMD, OPN3, OPN4, OPRL1, OR10A6, OR2B2, OR2L13, OR4F15, OR4K17, OR56A4, OR6C6, OR7A5, ORAI3, ORC4, OSR1, OTC, OTOL1, OTUD3, OTUD5, OTUD6A, P2RY10, P2RY12, P2RY13, P2RY8, P3H1, P3H3, P3H4, P4HA3, P4HB, PA2G4, PABIR1, PABIR2, PAFAH1B1, PAGR1, PAK4, PALLD, PALM2AKAP2, PANX1, PAOX, PARD3, PARL, PARN, PARP10, PARP2, PARPBP, PAXX, PBRM1, PCBD1, PCBP2, PCBP3, PCDH19, PCDHA7, PCDHB13, PCDHB8, PCDHGA10, PCDHGB4, PCDHGB5, PCDHGB6, PCED1A, PCGF1, PCID2, PCMTD1, PCMTD2, PCNT, PCNX2, PCSK2, PCSK9, PDCD10, PDCD2, PDCD6IP, PDCL3, PDE2A, PDE6A, PDE6D, PDE6H, PDE8A, PDGFA, PDK1, PDK4, PDLIM1, PDRG1, PEA15, PELI1, PELO, PER1, PEX10, PEX16, PFDN5, PFKFB2, PGAM5, PGBDF, PGF, PGK2, PGLYRP3, PGM3, PHB2, PHC3, PHKA1, PHKB, PHLPP2, PHPT1, PHYHIPL, PI3, PIAS1, PIBF1, PIGF, PIGG, PIGO, PIK3C3, PIPOX, PISD, PITPNM2, PJA1, PKHD1L1, PKIG, PLA2G10, PLA2G2C, PLA2G4A, PLAAT4, PLB1, PLEKHA1, PLEKHG4, PLEKHH1, PLEKHH2, PLEKHO1, PLK1, PLK2, PLPBP, PLRG1, PLSCR5, PLXDC2, PMCH, PMM2, PMP2, PMS2, PNKP, PNMA5, PNMT, PODN, POF1B, POGLUT1, POLB, POLG, POLG2, POLI, POLR3B, POLR3C, POLR3F, POLRMT, PON3, POP4, POP7, POR, POU3F3, PPEF2, PPFIA1, PPFIA3, PPIF, PPIP5K2, PPM1G, PPM1J, PPM1L, PPP1CA, PPP1CB, PPP1R13B, PPP1R1B, PPP1R2, PPP1R3B, PPP1R3C, PPP1R8, PPP2R2B, PPP2R3B, PPP2R3C, PPP2R5A, PPP3CC, PPP3R1, PPP5C, PRAG1, PRAMEF12, PRAP1, PRDM8, PRELID1, PRELID3A, PRELP, PRG2, PRICKLE1, PRIM2, PRIMA1, PRKAB1, PRKACA, PRKACB, PRKAG2, PRKAR1B, PRKCE, PRKCH, PRKCSH, PRKG2, PRKN, PRL, PRMT3, PROCR, PROKR1, PROX1, PRPF31, PRPF38A, PRPF38B, PRPF40B, PRPH, PRPSAP1, PRRC2C, PRRG2, PRRG3, PRRT2, PRRX1, PRSS27, PRSS58, PSD, PSG3, PSMB1, PSMD10, PSME2, PSMG2, PSORS1C1, PSPH, PTAR1, PTGDR2, PTGER1, PTGER3, PTGIS, PTGR3, PTK7, PTP4A1, PTPA, PTPN1, PTPN12, PTPN21, PTPN3, PTPN6, PTPRCAP, PTPRD, PTPRG, PTPRJ, PTPRN2, PTRH2, PTTG1, PUDP, PUM3, PURB, PWP2, PXDNL, PXYLP1, PYCR1, PYCR2, PYDC2, PYM1, QRFPR, QSER1, R3HDM2, RAB14, RAB22A, RAB27B, RAB8A, RAB9B, RABL3, RAC2, RAD23B, RAD54B, RALBP1, RALGAPA1, RALGAPB, RALGDS, RALY, RAPGEF6, RARB, RARRES1, RASAL1, RASGRP3, RAX2, RBBP4, RBKS, RBM11, RBM22, RBM23, RBM33, RBM42, RBMS2, RBMXL2, RBP3, RBPMS, RCOR3, RCSD1, REG3A, RELN, REM1, RER1, RETREG1, REXO2, RFX1, RFX7, RGL2, RGMA, RGP1, RGS12, RGS16, RGS20, RGS5, RHBDF2, RHCG, RIC3, RILPL1, RIMOC1, RIMS1, RIMS2, RIOK2, RIPK1, RIPK2, RMND1, RMND5A, RNASE12, RNASEH2B, RNF103, RNF112, RNF121, RNF122, RNF138, RNF167, RNF17, RNF186, RNF20, RNF214, RNF25, RNF31, RNF41, RNFT1, RNPS1, ROBO1, ROPN1, ROR1, RPA3, RPA4, RPGR, RPH3A, RPL10L, RPP40, RPS4Y1, RPS6KB1, RRAS, RREB1, RRP1, RRP12, RRP1B, RSRC2, RSRP1, RTCB, RTKN2, RTN4, RTP3, RUBCN, RUNDC1, RUVBL1, RWDD1, RWDD2B, RXFP4, RXYLT1, S100A13, S100A2, S100A5, S100A8, S100A9, S100Z, SAA1, SAA4, SACK1B, SACK1G, SACM1L, SALL2, SALL3, SAMD9L, SANBR, SARS2, SAT2, SAXO5, SBSPON, SCAMP5, SCN2A, SCN3A, SCN3B, SCN4A, SCN8A, SCNM1, SCO1, SCRN3, SDHAF2, SDR16C5, SEC14L1, SEC14L2, SEC24A, SEC24B, SEC61G, SECISBP2, SEH1L, SELENOP, SELENOV, SELENOW, SEMG1, SENP1, SERPINB11, SERPINB12, SERPINE1, SETD2, SETD4, SEZ6, SF3A3, SF3B1, SFTPD, SFXN1, SGCE, SGMS1, SGTA, SH2B3, SH2D2A, SH2D4B, SH2D5, SH2D7, SH3BGR, SH3GL3, SH3PXD2B, SH3RF2, SH3YL1, SHANK1, SHARPIN, SHB, SHCBP1, SHPK, SI, SIGLEC15, SIGLEC8, SIK2, SIRPD, SIT1, SIVA1, SIX2, SLC12A1, SLC12A7, SLC13A4, SLC16A2, SLC16A8, SLC19A3, SLC20A2, SLC22A1, SLC22A2, SLC22A4, SLC22A6, SLC22A7, SLC24A5, SLC25A12, SLC25A2, SLC25A31, SLC25A45, SLC25A46, SLC26A4, SLC26A8, SLC27A6, SLC2A1, SLC2A7, SLC30A2, SLC30A6, SLC35A2, SLC35C1, SLC35D3, SLC35E2B, SLC35H1, SLC37A3, SLC38A4, SLC39A5, SLC39A7, SLC41A1, SLC41A2, SLC43A3, SLC44A2, SLC45A3, SLC4A4, SLC51B, SLC52A1, SLC5A3, SLC5A6, SLC5A8, SLC60A2, SLC66A2, SLC6A17, SLC6A5, SLC7A4, SLC9B2, SLC9C1, SLC9C2, SLC9D1, SLCO1C1, SLCO2B1, SLK, SLMAP, SLX4, SMCO4, SMDT1, SMPD2, SNAP25, SNORC, SNRNP27, SNRNP35, SNRPB, SNRPF, SNX18, SNX33, SNX9, SOCS1, SOCS2, SOCS4, SOCS6, SORCS3, SOX14, SOX17, SP110, SP140L, SP3, SPACA7, SPAG11A, SPATA19, SPATA2, SPATS1, SPDL1, SPEG, SPESP1, SPI1, SPIN1, SPMAP2, SPMIP10, SPN, SPNS1, SPNS3, SPON2, SPOP, SPP2, SPRED1, SPRING1, SPRR1A, SPRTN, SPSB3, SPTAN1, SPTBN1, SPTLC2, SRCIN1, SRD5A1, SREK1IP1, SRGAP1, SRGAP2, SRRT, SRSF1, SRSF6, SRSF8, SSH3, SSPN, SSX3, ST3GAL3, ST3GAL4, ST6GALNAC3, ST8SIA2, STAB2, STAC2, STAR, STAT1, STAT3, STEAP2, STRBP, STS, STX7, STYXL1, SUCLG1, SUGT1, SULT1A1, SULT1C4, SUMF2, SUPT4H1, SUPT7L, SURF1, SUSD1, SUV39H2, SWSAP1, SYNGR4, SYNJ1, SYP, SYT14, SYT8, SYT9, SYVN1, TAAR5, TAB3, TACO1, TACR3, TAF10, TAF15, TAF4B, TAF5, TAF5L, TAF8, TAF9B, TAMM41, TAOK3, TAPBP, TARBP2, TARS1, TAS1R3, TAS2R3, TAS2R41, TAS2R45, TAX1BP3, TBC1D10C, TBC1D14, TBC1D21, TBC1D23, TBC1D3, TBC1D7, TBC1D8B, TBCE, TBP, TBX15, TBX19, TBX4, TBX6, TCAIM, TCEA2, TCF20, TCF25, TCHH, TCHHL1, TCHP, TCN1, TCN2, TCP11L1, TDRD6, TDRD9, TDRKH, TECPR2, TENM4, TERB2, TESC, TET1, TEX101, TEX2, TFB1M, TFDP3, TFIP11, TGFB3, TGFBR2, THADA, THAP1, THAP4, THEM5, THOC1, TIA1, TIGD4, TIMD4, TIMM9, TINAG, TIPE1, TIPE2, TK2, TLCD3A, TLCD3B, TLR2, TLR7, TLR8, TM4SF18, TM7SF3, TMA7, TMBIM4, TMBIM6, TMC2, TMCO2, TMCO5A, TMED6, TMED7, TMEM126B, TMEM129, TMEM131, TMEM140, TMEM150A, TMEM167A, TMEM167B, TMEM177, TMEM222, TMEM225, TMEM234, TMEM248, TMEM42, TMEM50A, TMEM51, TMEM54, TMEM60, TMEM9, TMIE, TMOD1, TMPRSS11F, TMPRSS12, TNFAIP6, TNFRSF25, TNFRSF4, TNFRSF8, TNFSF10, TNNT3, TNRC6C, TNS3, TNS4, TOM1L1, TOMM40L, TOMM7, TOP1, TOP1MT, TOP2B, TOP3B, TOP6BL, TOR3A, TOR4A, TP53, TP53AIP1, TP53BP1, TP53I13, TP53RK, TPBG, TPD52L2, TPH1, TPI1, TPM4, TPRA1, TPSG1, TPTE, TRAF1, TRAF7, TRANK1, TRAPPC2, TRAPPC5, TRAPPC8, TRDN, TRERF1, TRIB1, TRIM11, TRIM14, TRIM24, TRIM3, TRIM44, TRIM62, TRIM68, TRIM71, TRIM73, TRIM9, TRIML1, TRIOBP, TRIP10, TRMT1, TRO, TRPC3, TRPC6, TRPV3, TSACC, TSC1, TSHB, TSHZ3, TSLIG1, TSLIG3A, TSLIG3C, TSN, TSNAXIP1, TSPAN3, TSPYL1, TSPYL2, TTBK1, TTBK2, TTC19, TTC24, TTC27, TTC3, TTLL3, TTLL9, TTN, TTPAL, TTR, TUB, TUBA3E, TUBAL3, TXLNA, TXLNB, TYMP, UBA7, UBAP2, UBB, UBD, UBE2C, UBE2D4, UBE2E1, UBE2E3, UBE2F, UBE2I, UBE2J1, UBE2K, UBE2R2, UBE2W, UBE3C, UBE4A, UBL5, UBOX5, UBQLNL, UBR2, UBR7, UCHL3, UCN, UCN3, UCP2, UGCG, UGT2A1, UIMC1, UNC13A, UNC45A, UNC5A, UNK, UPF3B, UQCRFS1, UQCRH, UROS, USH1C, USP2, USP6, USP6NL, UTP3, UTS2B, UVRAG, UXS1, VAMP3, VAMP8, VANGL1, VAPB, VCF1, VCPIP1, VDR, VENTX, VHLL, VKORC1, VN1R1, VOPP1, VPS13C, VRK3, VSX2, VWCE, WASHC2C, WDCP, WDHD1, WDR17, WDR25, WDR33, WDR43, WDR75, WDR86, WDR93, WFDC2, WFIKKN1, WLS, WNT10B, WNT4, WRAP53, WSB1, WWC3, XKR6, XPO5, XPO6, XPR1, XRCC2, XRN2, YARS2, YBX1, YBX3, YEATS4, YIPF1, YIPF6, YPEL2, YWHAE, ZACN, ZBED2, ZBTB25, ZBTB3, ZBTB37, ZBTB38, ZBTB45, ZBTB6, ZC3H11A, ZC3H11D, ZC3H18, ZC3H4, ZC3HAV1L, ZCCHC4, ZCCHC9, ZCRB1, ZDHHC14, ZDHHC18, ZFAND2A, ZFAND2B, ZFAND6, ZFC3H1, ZFP41, ZFP57, ZFP91, ZFR2, ZFY, ZFYVE16, ZFYVE26, ZFYVE27, ZIM2, ZMYM5, ZMYND12, ZNF117, ZNF12, ZNF133, ZNF148, ZNF160, ZNF180, ZNF19, ZNF197, ZNF229, ZNF248, ZNF254, ZNF275, ZNF276, ZNF280A, ZNF318, ZNF32, ZNF335, ZNF365, ZNF367, ZNF37A, ZNF382, ZNF385B, ZNF395, ZNF397, ZNF415, ZNF423, ZNF428, ZNF451, ZNF501, ZNF503, ZNF514, ZNF524, ZNF536, ZNF558, ZNF608, ZNF611, ZNF646, ZNF688, ZNF70, ZNF706, ZNF747, ZNF766, ZNF783, ZNF784, ZNF785, ZNF791, ZNF808, ZNF81, ZNF98, ZPBP, ZSCAN21, ZSCAN25, ZSCAN4, ZSWIM7
